Source: Rummagene, which extracts columns of genes from supplementary tables. Genes are given as human symbols even where the study used another organism, and not in the table's order.

Genes (6): HIPK2 CHEK1 LRRK2 DYRK2 PLK3 MAPK8
Column: CAS-109-3376.nxml--Kinase
Caption: specific amino acid residues, becomes stabilized and activated to induce apoptosis‐related genes. To date, **1**  Phosphorylation sites and kinases responsible for apoptosis in cancer cell linesPLK3Chk2p38HIPK2PKCδDYRK2JNKLRRK2CHK1CK2

Paper: PMC6215896
